Paper: PMC10516095
Source: Rummagene, which extracts columns of genes from supplementary tables. Genes are given as human symbols even where the study used another organism, and not in the table's order.

Column: media-5.xlsx-SynGO-Supplemental_File_4_Fold_Change_in_SynGO_Annotated_Genes; media-5.xlsx-ADTau_SynGO-Supplemental_File_4_Fold_Change_in_SynGO_Annotated_Genes; media-5.xlsx-PART_Tau_SynGO-Supplemental_File_4_Fold_Change_in_SynGO_Annotated_Genes; media-5.xlsx-PARTCntl_SynGO-Supplemental_File_4_Fold_Change_in_SynGO_Annotated_Genes
Caption: dysregulated in AD specifically in neurons with intraneuronal tau pathology in the cortex [23, 5**4**]  Fold Change in SynGO Annotated GenesQuantified genes were queries through SynGO (https://www.syngoportal.org/) to identify a total of 353 genes with synaptic annotations
Genes (353): ATP6V1G2, YWHAG, VPS35, FARP1, NEFM, ARF4, CAMKV, RPLP1, BAIAP2, SYNGR3, RPL27, PCBP2, PCLO, DLGAP3, RAB2A, TRIM9, RPL18, RHOB, RPS7, CACNA2D1, NPTX2, SNAP91, RPL34, RGS7BP, CABP1, SEPTIN5, GABBR2, CADPS, PAFAH1B1, NCAM1, GPM6A, RTN3, PSENEN, GIT1, CANX, APC2, SYT1, DLG2, NRXN1, RAB11A, RPS6, CYFIP2, PPP2R1A, RAB7A, C1QL3, VCP, GABRA1, CTNNB1, DOC2B, RPL5, YWHAH, ATP6AP2, RPL36, ARRB2, PSD, PRRT2, NLGN2, RIMBP2, SYT11, PTPRN2, RAB3C, RPS21, EPHA4, CTSD, GRIN1, CNTNAP2, C1QL2, RPS17, PLPPR4, HNRNPDL, GRIN2B, ATP6V1G1, ADRB1, SPTBN2, PAK3, ACTN1, CLTB, CDK5R1, STX12, SLC8A1, ATP2B4, ATP2B2, KCNAB2, ARF1, DGKZ, RPS3, RAB3A, STX1B, NCKAP1, CRKL, RPS12, PRKAR1A, ATP6V0E2, ACTR2, SKP1, ATP6V1E1, PCBP1, MAP2K1, CCK, HK1, PPP2CA, CAP2, RPL22, EIF4G2, EIF4B, CPNE6, VDAC1, KIF5C, CLTA, DBN1, RPL9, RTN4, RPS23, ERBB2, UNC13A, ABI1, HOMER1, OLFM1, NRGN, ATP6V1F, RPL23, RPS25, ACTR3, RAB1B, CNKSR2, AGAP3, SLC8A2, RPS16, APBB1, ATP6V1A, PRKAR2B, CADM3, SLC1A2, NRXN2, RPL32, DYNLL2, PRKCG, RHEB, YWHAZ, SYNGR1, ADGRL1, NPTN, ATP1A3, HNRNPA3, RAC3, RPL15, CTNND2, RPLP2, ATP6V1B2, AP2M1, ROGDI, ARHGDIA, BIN1, ABI2, BSN, STXBP1, PTK2B, DNM2, PRKAR1B, SCAMP5, STXBP5L, CLTC, SDCBP, EEF1A2, YWHAQ, ADAM23, GRIA2, SLC17A7, SYN1, ABI3, CLSTN3, CNTNAP1, ABR, CAPRIN1, PFN1, DRD4, CAMK2B, GDI1, RPS28, RPS2, DLG4, PACSIN1, ATP6V1H, CPLX2, CNR1, RPL8, LZTS3, EHD1, HNRNPA1, CTBP1, RAB6A, ARPC5L, ARHGAP44, CACNB1, RABAC1, ATP6V0C, SORT1, PRKCE, ATP2B1, PTPRS, FXYD6, SNAP25, PFN2, DNAJC6, ICAM5, PRKCZ, EIF3A, RPS27A, HABP4, NTRK2, GABRB3, ATP6V0D1, HSP90AA1, WDR7, ALDOC, PRKCB, NPTXR, FRRS1L, NAPA, PPP3R1, RPL4, PRRT1, CFL1, SYNPO, STX1A, SYN2, RPL38, RPL28, VGF, SYN3, SFPQ, RPL19, VAMP2, SCN8A, RPSA, NRCAM, CALY, PLCB1, LRRTM4, PTPRA, SNCB, WASL, SNCA, SEPTIN3, SCG2, SPTBN1, TSPOAP1, RPL21, SPARCL1, PABPC1, RPL7A, RPS19, GRK3, PLEKHA5, AP3D1, DVL1, RPL37A, RPS9, DNM1, AGAP2, RPL24, NCS1, CAPZB, MAP2, HNRNPA2B1, CAMK2A, MYO5A, GRIA1, RPL26, CHRM1, EPS15, RPS18, EIF4G1, TNR, SYP, RAC1, EIF5A, KCNJ9, GAP43, SLC30A3, FKBP1A, GLUD1, CACNA1E, AP2B1, GABRA2, HNRNPU, CLU, PAK1, PPP1R9B, ATP6AP1, CACNG8, ANKS1B, RGS14, CAMK4, HPCA, PRKACA, RPS8, HSPA8, AAK1, NEFL, SEPTIN7, RPL7, DNAJC5, RPS15, KIF5A, RPL35A, TSPAN7, CLSTN1, SV2B, GABRB2, RPL31, APLP2, APP, ADGRB3, MAP1LC3A, RPL37, PRKCI, AP2S1, SYT5, ARPC2, GABBR1, RPL13, RGS7, YWHAE, MAPK10, RPS14, GABRG2, RAB6B, ARHGEF9, CNIH2, CNTN1, SPTAN1, ARL8B, ATP8A1, NAPB, DPYSL2, DLGAP1, ATP6V0A1, MAPK1, C1QBP, GRIN2A, PPP3CB, FXR2, MARCKS, SCN2A, PRKCA, SVOP, PPFIA2, RPL30, RPL14, LPAR2, NSF, NSMF

Column: media-5.xlsx-ADCntl_SynGO-Supplemental_File_4_Fold_Change_in_SynGO_Annotated_Genes
Genes (354): ATP2B4, CTBP1, ATP2B1, RPS2, RPL23, PPP3R1, STX12, SCN2A, PSENEN, MARCKS, STXBP1, RAB11A, SYT1, PCBP1, HOMER1, SNCB, APP, RAB6B, DNM2, VCP, TNR, DPYSL2, SYN3, ATP6V1B2, NTRK2, BAIAP2, VGF, MAPK1, FARP1, SLC8A1, SYNPO, PPP2R1A, RPL34, RPL27, ATP6V1G2, NRGN, GABBR2, PRKCB, NCAM1, ABI3, ABI1, RPLP1, UNC13A, PCLO, GRIN2B, VAMP2, SPTAN1, DNAJC6, ARF4, RPL7, RAB6A, HNRNPU, CNR1, RPS12, MAP1LC3A, RHOB, AAK1, PRRT2, PAFAH1B1, RAB3C, RPL22, MAP2, PACSIN1, CAMK4, ATP6V1H, RPL32, YWHAZ, RPL37, CNKSR2, YWHAH, SPARCL1, TSPOAP1, RAC1, ADGRB3, RPLP2, AGAP2, HK1, ACTR3, ARF1, ARPC2, ARRB2, GRIN1, CRKL, RPS25, RPS18, CADPS, PRKCI, RTN4, SPTBN2, RPL15, RAB1B, GABRA1, CADM3, ICAM5, SCG2, RHEB, LZTS3, RPS17, DGKZ, RPS7, BIN1, RPS28, ADAM23, CNTNAP2, HNRNPA1, ABI2, SLC8A2, ARL8B, RPL5, RTN3, DLGAP3, DLGAP1, DBN1, C1QBP, RGS7, HNRNPA3, NAPB, WASL, HSP90AA1, WDR7, SCAMP5, ATP6V1E1, DLG4, PSD, APC2, PRKCE, CNIH2, CALY, PRKAR2B, PLCB1, SYT5, SVOP, NAPA, GIT1, ADGRL1, EPS15, LPAR2, RPSA, RPS14, APLP2, PTPRA, RPS15, NSMF, CYFIP2, PFN1, EIF5A, RIMBP2, RAC3, KIF5C, RAB3A, HSPA8, SYT11, ANKS1B, SEPTIN3, EEF1A2, PABPC1, KCNJ9, PRRT1, CAMK2A, ATP6V1F, ATP2B2, RPS23, CAPZB, GRK3, CTNNB1, PCBP2, PRKCZ, APBB1, CLSTN1, GABBR1, KIF5A, RPL9, FRRS1L, RPS21, CAPRIN1, CANX, LRRTM4, ATP6V0A1, ABCB9, CAP2, CFL1, GAP43, CLTA, GRIA1, SFPQ, GABRB2, HABP4, STXBP5L, PLPPR4, SDCBP, RPL26, NEFL, ARHGAP44, OLFM1, HPCA, ARPC5L, PRKCA, EIF4G1, CCK, GABRA2, ROGDI, AP3D1, HNRNPDL, NSF, NCS1, C1QL3, RPL24, PRKAR1A, C1QL2, DOC2B, SYN1, RPS6, PPFIA2, PLEKHA5, YWHAG, RPL4, CACNA2D1, CLTC, RPL14, SYNGR3, CPNE6, FKBP1A, PRKACA, NPTX2, PPP3CB, PPP2CA, DLG2, RPL21, NEFM, SNAP25, EHD1, NCKAP1, RPL19, GPM6A, ATP6V1A, NLGN2, SCN8A, BSN, MYO5A, GDI1, CACNB1, ATP1A3, KCNAB2, ATP6AP1, PTPRN2, PPP1R9B, CTSD, EPHA4, ALDOC, ATP8A1, ATP6AP2, GABRG2, RAB7A, NPTXR, DRD4, PRKAR1B, SYNGR1, TSPAN7, AP2M1, ARHGEF9, DYNLL2, PFN2, VPS35, ATP6V1G1, PTK2B, PAK3, SEPTIN7, VDAC1, STX1B, RPL7A, ERBB2, TRIM9, RPS9, ACTR2, GLUD1, SNCA, MAPK10, SYP, CAMK2B, CNTN1, ATP6V0D1, SEPTIN5, PTPRS, CLSTN3, RABAC1, CAMKV, SV2B, RPS27A, FXR2, RPL35A, CNTNAP1, ADRB1, FXYD6, YWHAQ, EIF4G2, PRKCG, HNRNPA2B1, SPTBN1, SORT1, EIF3A, ATP6V0E2, CPLX2, SLC30A3, ABR, RPL8, ACTN1, AP2B1, PAK1, NRXN1, RPL37A, RPS16, RPS3, NPTN, CLTB, CACNG8, DNM1, ATP6V0C, CDK5R1, EIF4B, CLU, RPS19, CTNND2, RGS14, CABP1, RPL18, GRIA2, RPL38, RPL28, SKP1, STX1A, RGS7BP, CHRM1, DVL1, AGAP3, ARHGDIA, SLC17A7, YWHAE, GRIN2A, CACNA1E, MAP2K1, GABRB3, AP2S1, RPL30, SNAP91, SYN2, NRCAM, NRXN2, RPL36, RPL31, SLC1A2, RPS8, DNAJC5, RPL13, RAB2A

Column: media-6.xlsx-PatternMarkers_Genes-Supplemental_File_5_PatternMarkers_Analysis
Caption: in each pattern. CoGAPS analysis was used to generate 5 coordinated gene expression patterns (**Add. File 5**)  PatternMarkers AnalysisPatternMarkers analysis was performed after coordinated gene association in pattern sets (Co-GAPS) analysis to determine the genes significantly associated with each pattern. This analysis results in a score and rank for each gene, and a list of genes significantly associated with that coordinated gene expression pattern
Genes (164): SYT11, TCF4, PTPRN, BTBD3, MLF2, VPS4A, PLPPR4, AP3S1, ATP6V1E1, MAP2K4, SLC12A5, ATP6V0E2, RTN1, EPS15, PGM2L1, CAMKK1, CTXND1, NCS1, ATP6V0C, LMO4, CNRIP1, LAMP5, PAK3, DKK3, PRKAR1A, CALM1, RAB3A, CNTN1, UBE2K, RTP5, GNG2, NDFIP2, WDR1, MAGED1, HSP90AA1, ACTR3, SCN3B, BSG, SRSF9, ATP2B1, VXN, DHCR24, YWHAZ, DYNC1LI2, ITM2B, CAPNS1, CALM2, CACNA2D1, CCK, ATP6V1H, CCN3, ZCCHC12, TSPYL1, SORT1, TUBB4A, PEX5L, EFR3B, ATP6AP1, UBE2B, TOMM20, TAFA1, CMAS, ARPC5, ACTR2, ACSL4, RPL22, CREG2, CAP2, NSF, SLC17A7, ATP2A2, DDAH1, NCDN, CALM3, CAMK2B, PPIA, SYP, ACOT7, PHF14, HPCA, VDAC1, HPCAL1, YWHAG, BEX4, APLP2, SIX5, SARAF, PRKCG, GABRA2, RAB2A, PRKCB, GABRB3, TNR, YWHAH, PTMS, CYP46A1, RAB7A, DYNLL1, ENO1, SYT1, MAPRE2, PRNP, HSPA8, TPM1, EFR3A, NPTN, CNTNAP2, WIPF3, GPR22, ATP2C1, APLP1, CNIH2, TSPAN7, SUSD4, CNR1, AK5, FKBP1A, BBLN, NEFM, B4GAT1, RHBDD2, NEUROD6, PPP2R2B, ENO2, YWHAQ, CRMP1, CLSTN1, ARHGEF9, PHYHIP, EIF3C, GRIN2B, SYT16, SNN, GABBR2, TMEM178A, SCG5, PIK3R1, GNB1, FHL1, OCIAD1, MAP1B, C1QL3, ATP1A1, ARNT2, EGR3, PRICKLE2, GPM6A, PPP2R1A, FBXW11, SEZ6L, NPTXR, GPR162, FAM131A, ENC1, BNIP3L, HOMER1, THY1, PREPL, CHN1, GNAQ, NCKAP1, ARF1, CADM3, SLC24A3

Column: media-6.xlsx-PatternMarkers_Genes-Unnamed_1
Genes (126): IGHMBP2, CHGB, CKB, SPHKAP, GOT1, TASOR2, PLPPR2, SRSF5, FIBCD1, UPK3BL2, PFN1, APC2, NELL2, CRACDL, RUFY3, RTN4RL2, MRPL41, IFITM2, CTSB, TSC22D1, LENG1, ICAM5, CDC34, RPRD1B, CMA1, B3GAT1, PTK2B, NEGR1, GRIA2, CACNG8, PDCD4, SARS1, NSMF, HSPA4, CTXN1, LY6H, UCHL1, BHLHE22, CYP2A6, PRKCA, FBRS, PLK2, DMRTC2, RSRP1, ZNF346, TSPOAP1, NPIPA1, MAP2K1, CABP1, PHACTR1, ATP1B1, GPM6B, NFYA, NRGN, CCDC85B, MAPK8IP2, SYNPO, PARM1, HNRNPCL3, LMTK3, PLD3, TSPYL4, MAPK1, GRIN1, TOMM34, PNN, MINK1, GRIA1, SCG2, RAP1GAP, EPHA4, CDK9, MAZ, ANXA11, CCT4, DDX5, CPNE6, PGRMC2, UPK3BL1, HNRNPA2B1, ZNF189, PPP3R1, CAMK2A, AGAP2, TUB, CELSR2, VSTM2L, MRPS16, EEF1A2, STMN2, NCBP2, STMN3, CNKSR2, TMEM50B, RAX2, DOCK4, NRXN2, SCD5, SPTBN2, CAMK1G, BTC, TPM2, KCNH3, LINGO1, ZEB2, ACSF2, STXBP5L, DUSP1, GALNT18, PKD1, OGA, ATP6V0D1, TNFRSF25, FAM3C, RUNDC3A, MRTFB, TUSC2, CACNB1, GNAO1, TET3, CPLX2, LY6E, COL5A2, TMEM130, DLG2, TAGLN

Column: media-6.xlsx-PatternMarkers_Ranks-Supplemental_File_5_PatternMarkers_Analysis; media-6.xlsx-PatternMarkers_Scores-Supplemental_File_5_PatternMarkers_Analysis; media-4.xlsx-AD_disease-Unnamed_8; media-4.xlsx-PART_disease-Unnamed_8; media-3.xlsx-AD_FC-Unnamed_8; and 1 more
Genes (1389): NEGR1, RAPGEF2, RPS16, GABARAP, ITM2B, SRSF2, ARHGAP44, PGAP4, ATP6V1B2, BAIAP2, DHRS1, TET3, PPIA, PFN1, COX5B, CTSF, DYNLL2, AP3S1, MRPL41, KPNA3, DDX24, APC2, C1QBP, GABRA1, SSRP1, DACH1, PFKFB3, SCN3B, KLHL2, NCAM2, ADARB1, MOB1B, GPR141, GALNTL5, MAPK10, TSPAN13, VAMP2, RAC1, PGRMC2, WBP2, ARL2BP, ACTR3B, CMAS, PKMYT1, CHRM1, INTS6L, ZFP82, ARRB2, C1QB, RPSA, SUB1, SUGT1, GABARAPL1, BARX2, OBSCN, ARRB1, RPLP1, THY1, TNFAIP1, PGBD5, MPPED1, RPL37A, PRDX2, TMX3, RAB39A, MAGED1, KLC1, CAMK4, ITM2C, PTGES3, ADPRS, ATP5MC3, FOXJ3, RUNDC3A, KLF16, B3GAT1, HSP90AB1, NOL8, NAPA, PTPRN2, PEA15, SOD1, MEPCE, NPM1, NDUFS6, HNRNPA1, CSNK1D, C1QL3, EIF4A1, SLIT1, TRIM9, CX3CL1, GALR3, IDH3G, PFN2, BRD4, TMEM59L, PKIA, CADM3, CTU1, SSBP3, PPP3R1, HOPX, CADM2, SRSF5, HSPD1, MARCHF6, PSMC5, CAMK2N1, PLPPR2, RPS7, TM2D3, PTBP1, CNIH2, PAK1, RGS14, BTC, SYNGR3, EMX1, PPT1, CALM2, SRGAP3, DGKZ, R3HDM4, ARNT2, OAZ1, TCEAL2, LAMP5, SPCS1, NDUFA1, RCC2, MOCS3, ENO2, ASPNAT, DNER, ICAM5, RPS18, FCF1, MMD, MAP1A, LRP12, RNPEP, PDE4C, CELF5, GNB1, VDAC1, RPL30, TMBIM6, SERF1A, NDUFV1, PGK1, KANK3, PSMB4, ATL1, TRPM3, KHSRP, MAPK1, AP2M1, SYN3, RNF220, CKMT1A, PLD3, GIT1, ATP2A2, STIP1, RBM39, SENP3, PCSK2, MTCH1, RAC3, SCG2, OAT, GRK3, RPS27A, BEX3, GDA, RPL7A, RPS28, TXN2, GABBR2, PARM1, CDC50A, CCT2, MAGEA3, PEBP1, FAIM2, NDUFA5, YWHAG, CR2, STX1B, MNMIP1, NAP1L1, MRTFB, UROD, SLC22A23, PGPEP1, NUCLEOLIN, MAP3K13, PTPN5, RAB6B, CAPRIN1, SARDH, SNAPC4, FBXO34, ARL6IP1, SNURF, ATP2B2, ERBB2, ZNF723, PPP2R2B, CALM3, PREPL, RNF167, MAZ, SLC25A22, H2AZ1, PRRT2, MTURN, CTSD, BEX2, ZNF771, PSMG3, CCT4, DKK3, SUN2, OCIAD1, TOMM5, DYNLT3, FCGRT, ZNF483, DDX5, LARGE1, ARHGDIA, TMEM50B, HSBP1, BASP1, MPZL1, PFKP, NBL1, VPS4A, DNAJC5, UBA1, SYN2, BSN, SNAP25, PPP1R7, CALR, RPL9, PNO1, MZT2B, KRTAP10-10, NDUFS5, NCAM1, RNASEK, HIGD1A, ATP1B1, PSMD8, TSC22D1, LUC7L, ARPC2, FRRS1L, KIAA0930, TRAF3IP3, ENO1, ZIC3, RPS9, ZNF574, PGM2L1, SLC30A3, ARF3, SEPTIN7, AAMP, DCLK1, NUCB1, RIMBP2, SVOP, NRGN, PDCD4, TMEM106C, COX7A2, CTNNB1, LENG1, UQCRQ, HMGCLL1, DNAJC6, ASAH1, ZNF189, RGS7BP, LYRM2, EPHX1, RPL22, RNF187, MRPS16, EDF1, IGHMBP2, WDR47, RAB1B, DUX5, C1orf216, DELE1, STXBP5L, LDHA, CFHR1, SPANXA1, SPIN2B, BCAP31, TRAPPC5, CAMKV, TMEM35A, MAST3, CCDC107, GPI, SUPT7L, MORF4L2, FARP1, CHN1, TMEM41B, KCNK4, PTPRS, ACSF2, REEP5, LDHB, FUS, MEST, TRAPPC1, SCD5, CFDP1, GPR162, FKBP2, VCP, SLC36A4, RPL5, PDCL3, NCS1, ADAM23, SNN, ARL2, NDUFA13, PSMB7, ACTR2, CAPNS1, RUVBL2, CCSAP, ATP6V0D1, NDUFA3, NUDCD3, CACNA1E, TBCA, SEZ6L, MINK1, YPEL3, SNRNP70, ATP2B1, KIF1B, CAMK1D, SYNGR1, ARF5, MAP2K1, VSNL1, ATRX, RPL31, ZNF706, FXYD6, ETV3, SEPTIN5, RPL32, AMFR, PABPC1, TRIM17, UNC5A, PSENEN, ACP1, FBXL16, ZNF500, TTYH3, SRP9, NAPB, COX7A2L, DKK1, SCG5, STYK1, DOK6, STMN1, STMN3, LYNX1, MAPKBP1, DIO3, ATP5PB, NFKB2, GRIN1, C22orf39, NEFL, ARMCX3, CCN3, ENSA, CHCHD10, AP3D1, RIOK2, ARHGEF3, VPS35, SYT5, MYL12B, RPS14, ELAVL3, TMED9, ABI3, KIF5A, NEUROD6, DNAJA4, ATP2A1, RTL8C, ARPC4, FKBP8, PRKCE, SSTR4, GOT1, CNPY2, YWHAB, MRPL10, HSPA4, DBN1, CMA1, CELF1, DLST, CELF3, CTBP1, SERPINI1, KRAS, ELOB, AGAP2, NDUFA10, ABHD16A, SYT16, RRAGA, MSRA, JPH3, SPAG11A, TYRO3, PLPPR4, CPTP, CTSB, KHDRBS3, UBE2K, ARF1, NAP1L2, CSNK2A3, LONRF2, RPS3, ZRANB2, HPCAL1, CDKN2D, CCK, CDK5R1, ATP2C1, GAS7, BHLHE22, ATP6V1H, CDK17, DDAH1, PDXP, GRIN2A, ROGDI, UQCR11, RPS25, TTC33, ACTN1, HMX1, PLEKHA5, JPH4, H2AC6, LRRTM4, GADD45A, AP2B1, PRKAR1A, WNT3, KCNAB3, ATP6V1F, ANK3, PRKAR2B, RHOB, ENOPH1, MLLT11, DIRAS1, ALDOC, KCNK1, HINT1, B4GALNT1, PSMD14, ACTR10, GPX4, PTMA, ST3GAL2, RPL34, PLK2, SNCA, PPP1CB, RPS17, RPS21, SV2B, FAM204A, RPRD1B, ELMOD1, PDE4DIP, PDS5B, BEX1, RTN4RL2, RPL23, ATP6AP2, HPCA, TSPAN7, TCAF1, ATP6V0E2, TUSC2, ARPC5, NPTX2, HNRNPDL, DUSP1, CLSTN1, PNLIPRP3, PSMD2, SLFNL1, ARPC5L, CT47B1, GRB2, PJA2, TPM1, G3BP2, RPL26, SSBP4, ATP6V1G1, MT3, PPIB, LRRC27, COX8A, RAB3C, TTC1, SNCB, OPTN, MRPL33, SERINC3, CNR1, PCLO, PKM, KLHDC3, FAM171B, ZNG1B, B4GALNT4, CA11, FBXW11, REEP2, MALRD1, AKAP11, OPCML, ATP1A3, XKR6, MBNL2, MDH1, INAVA, LRAT, ARLN, KCNQ2, AK5, SPTBN2, PLPP4, SLC24A2, PTMS, NNAT, TOLLIP, PXN, PAPSS1, RPL14, TSNAX, YJEFN3, TMEM160, ARF4, PHACTR1, PDIA6, RPL41, WIPF3, PFDN5, SUMO2, ATP6V0A1, YWHAQ, ADGRL1, RPL28, ANKS1B, SNRPN, PLEC, NAP1L3, PRDX1, EIF4G1, DPYSL2, UFM1, IARS1, NPB, TXNL1, PSIP1, GALNT18, PRELID3B, SIGMAR1, CD59, CYFIP2, PPP1R9B, SDCBP, EIF1, PDCD5, RTN1, NPTXR, CHGB, SUGP2, EEF1A2, POU3F4, RPL27, PRNP, SYT1, NDUFB4, ARHGAP26, FXR2, RTN4, GRIA1, NUDT8, DLG2, BCL2L1, B3GAT3, GNAS, CNRIP1, PCBP1, TUBB2A, CCL24, TSPYL1, WNK2, SLC25A6, NYAP1, CANX, GABRA2, TNR, NUDT3, NSF, EGR1, GPM6A, SLC12A5, MAP2K4, PET100, FAU, CLTA, PACSIN1, FBRS, SHFL, GRIN2B, SELENOW, TNFRSF25, JAKMIP1, PLPP7, SPTBN4, TMSB10, CADPS, RTN3, PEX5L, PUF60, SARAF, CTXN1, PHF14, EXOSC6, DNM2, TOMM34, MAPK8IP3, HLA-DMB, CCDC13, HNRNPA3, ERF, DNM1, HMGN1, HID1, RSRP1, TMA7, USP11, UQCRB, PKD1, EIF3K, CCDC61, IL24, CAP2, TLE5, ATP5IF1, TGFBR3L, PIANP, JOSD2, FTH1, TUBA1C, NFE2L1, LY6E, EPC1, RCN2, GABRG2, PCMT1, ZNF208, ATP5MC2, CXXC5, RNF181, FGF21, NTRK2, RAX2, SORL1, HNRNPCL3, KCNQ3, SPTBN1, SLC17A7, NPDC1, GNAQ, CCS, GABBR1, MEGF8, TRIP12, HPGDS, CHMP3, UBE2B, THRA, CSDE1, RPL37, SEC62, ITFG1, EVL, CAMK2B, TUBB4B, NPIPA1, TUB, RABAC1, RAD23B, ADAM15, STMN4, BARHL2, ZBTB7B, HDLBP, CLTC, RNF11, ATP5MJ, COXFA4L3, POU5F1, SCN8A, LGI3, ATXN10, DDX4, TAGLN, CRABP2, KCNJ9, PNCK, WIPI1, TAOK1, DYNC1LI2, SIRT6, RFX2, ACTR3, PRMT1, CACNG8, VSTM2L, ZNF28, CNTNAP2, C4orf51, STXBP1, PFDN2, CKB, RBX1, IDS, KRTAP9-4, MDH2, NCKAP1, BCL2L2, PRKCZ, MYH9, JUND, NRXN2, TRIM2, UQCRHL, DYNC1H1, NFAM1, SUSD4, MIF, HSPA12A, PTPRN, PABIR1, ACADVL, DLG4, CALM1, NRCAM, SRRM3, ZNF764, ZMAT2, MAPKAPK5, LPCAT4, DLGAP3, ARPC1A, CRKL, LPIN3, NGRN, BNIP3, PLOD1, UQCRC1, ZNF281, CHP1, USP14, LGMN, SLC24A3, MRFAP1, CT47A10, HK1, TASOR2, RPS2, OGA, FAM168B, PTP4A3, CACYBP, AZIN1, PARP14, MLLT1, UQCR10, RPS6KB2, ACSL4, UNC13A, NHP2, LZTS3, ANKRD36, NME1, HMGB1, NDUFB8, CLU, MATR3, TUBA3D, MPRIP, GPR22, SEPTIN3, RBFOX1, CPNE6, ENC1, CYP2W1, KIF1A, PAFAH1B2, SIGIRR, SFPQ, TPM2, TBCB, CCDC24, TMEM59, KRT28, RPLP2, HABP4, MLF2, THEM5, MNAT1, STRBP, POMZP3, TUBB4A, H4C1, PDZD2, TMOD2, DIRAS2, NPTN, ARHGEF25, NFYA, AGAP3, DUX4, CD47, FAM171A1, FKBP3, UBL5, DCLK2, WNT10A, PRKAR1B, DMRTC2, AMPD2, FAM107A, OR10G3, BRWD1, CACNA2D1, MORF4L1, MAPK8IP2, CDK9, RPS23, PDZD4, BIRC5, CDKN1B, SCHIP1, RPS29, BEX4, EIF3C, MAPRE3, MAGEA4, MOAP1, SLC25A52, NISCH, FABP1, DDRGK1, YWHAE, ZNF551, ELOVL5, RPL13, PI4KA, PSMD4, COX6A1, TAL1, CRACDL, EBI3, CSTF3, SPHKAP, CAPZB, SARS1, ATP6V0C, GDI1, C1QTNF4, CIRBP, SULT4A1, CCDC137, FAM3C, TMX4, XRCC6, HSPA9, CCDC85B, GRINA, CAMKK2, LMO4, H3-4, NUCKS1, CPE, CYP46A1, CRHR1, NDUFB10, GPM6B, PHAX, NRSN2, MAP2K2, PDE7A, ATP5PO, DMTN, LPAR2, CDK14, CCDC88B, ANKRD20A1, FKBP1A, SLIT2, PPP3CB, CNTN1, APLP2, DLGAP1, SORT1, TMEM130, CHL1, FIZ1, MAP1B, PNMA2, KCNAB2, PDPK1, GNAO1, TMEM167A, PTK2B, PRKRIP1, C1QL2, RPL21, BTBD1, ZNF568, CHD5, NPIPB3, DDX3X, HNRNPA2B1, ATP5MG, COX6B1, ATP6V1A, ARRDC1, FIBCD1, SIN3B, GNG2, MFSD6L, TSPYL2, ATP5F1B, UQCRC2, FOXG1, ATP9A, DRD4, HSP90AA1, BMERB1, PAK3, LMO3, PCBP2, MAP2, NEUROD2, GLS, RPS8, COL5A2, RPL18, PTGDS, VPS37D, OLFM1, DNAJA1, ZNF346, GSK3A, CAMK2A, ARGLU1, AP3B2, B4GAT1, HBA1, GABRB3, ATF4, SIRAL2, PRKCG, LDOC1, LAGE3, RAB11A, EID1, RAPGEFL1, CCDC112, KIF5C, SNAP91, RPS6, IL4I1, EIF5A, FGF11, NPIPB6, UCHL1, SPATA2L, SMARCA2, SIX5, GALNT17, GNG3, CABP1, HLA-DRB1, DTX3, ADRB1, CCDC92, VDAC3, RUFY3, CREG2, GNA11, FHL1, CASP12, PDIA3, PRKCB, PDXK, APLP1, COX5A, CLSTN3, RPL24, MTCH2, NBPF15, DYNLL1, EMC10, WASL, PLEKHB2, ATP8A1, ARL8B, PRPF39, SRSF9, BLCAP, TAGLN3, WDR1, CNBP, FAM131A, PRICKLE2, RPL7, PPP2R1A, MAP1LC3A, ACOT7, MCTP1, DYRK1A, KLC2, CYCS, NCBP2, ATP5MK, DRAP1, DOC2B, ELK1, LIPE, NLGN2, NSMF, SECISBP2L, EHD1, CFL1, RAB2A, CDC37, CNKSR2, RPL15, MTX2, TSPOAP1, VPS28, KDM4B, PSMD1, EPS15, COX6C, FEZF2, AP2S1, DSTN, CELSR2, RPS12, CBS, PRKCI, HRK, DCTN1, TTC31, CDIP1, STBD1, POLR2E, TUBA4A, SIRPA, HOMER1, TAFA1, UBXN4, CCDC47, SART1, MESP1, MYLK4, EIF4G2, NICN1, RAN, EFR3B, NELL2, EIF1B, UPK3BL1, PRKACA, SMAD7, FSCN1, ATP6AP1, AGBL5, NRXN1, BBLN, PSD, ELOC, YWHAH, SLC1A2, GYPC, RPL7L1, GRIA2, SPARCL1, ZEB2, RPS19, SYT11, COX4I1, GAP43, ADCY2, CUTA, EGR3, CDC34, CTNND2, TTC19, ACAP3, DNAJB6, C11orf58, SBDS, RPL19, H2BC4, ATP6V1E1, NDUFB2, PPP2CA, CXCR4, SQSTM1, NDUFB6, ANXA7, ELMO1, MAGEH1, FAM3A, KHDRBS1, MYO5A, UBE2V2, CNTNAP1, COXFA4, UPK3BL2, RTP5, HLA-DQB2, ABR, CAMKK1, RGS7, PARK7, APMAP, STX1A, ATP5ME, HSPA8, SLC27A4, LENG8, GABRB2, TMSB4X, LINGO1, SERINC1, WDR7, BRK1, ATP2B4, CNTLN, ABI2, ISCU, SIGLEC16, ATAD3A, SDHC, ATP5MC1, EIF3A, PPIAL4A, KDM1A, PRMT8, RPL36, SLC22A17, TMEM178A, ANKRD36B, ATP5MF, PPFIA2, LMTK3, CHGA, SCN2A, RHBDD2, RPL35A, PTPRA, BNIP3L, EFR3A, ALDOA, EPHA4, NEFM, P4HTM, KRTCAP2, MPC2, CTXND1, CAMK2D, EPDR1, TSPYL4, HNRNPU, PGAM4, NDUFV2, ALDH3B2, COX7C, SAAL1, FAM47B, HLA-B, VGF, ATG14, PLCB1, PBX1, TMEM126B, EIF4B, ATP5F1A, RAB7A, FBXW7, GLUD1, LRRC47, SKP1, LY6H, UBL3, TM4SF4, SLC8A2, TPP1, MACF1, NSG2, OXT, TTC3, SMARCB1, BTBD3, MAPT, SYN1, NDFIP2, CRMP1, STMN2, COPS9, AAK1, PIK3R1, SRD5A1, SULT1C4, NOMO3, RASGRF1, H2AJ, VXN, PRRT1, GABARAPL2, HPCAL4, CAMK1G, TERF2IP, NDUFB1, SYP, CDS2, SLC25A3, BMPR2, DVL1, SPTAN1, BTBD6, ENTPD6, ARHGEF9, SPRYD3, PRKCA, RAB19, MAPRE2, MGST3, IFITM2, NCDN, RAB6A, ADGRB3, GFAP, MAP7D1, APOBEC3A_B, CPLX2, TPI1, AHCYL1, TRIM51, SOD2, NKX1-1, RPL38, H1-7, NDRG3, ZNF417, RPS15, RCN1, RHEB, ATP1A1, SDHA, PPP2R2C, RPL4, ITPRID2, BCL11B, PIK3R2, KIF3C, APBB1, CD22, APP, CLTB, RAP1GAP, ATP5PF, ABCB9, NDUFAB1, SH3BGRL3, UBE2V1, DHCR24, WASHC1, RGL1, PDHX, SLC16A11, RBFOX3, CALY, EIF4A2, PHYHIP, POMP, PDE2A, DOK3, GOLGA8A, SCAMP5, BSG, MICALL2, COPS8, H3-3B, PPP2CB, RAD23A, UBE2Z, RPL8, ARL8A, BIN1, PLEKHG4, MARCKS, ARHGDIG, PCSK1N, ATP6V1G2, CAMSAP2, NKX2-4, ATP5F1D, ZCCHC12, GALNT2, RANBP2, CBX6, TPM3, WNT8A, STX12, KIAA0513, CLIP3, SYNPO, DDX17, ABI1, CACNB1, YWHAZ, KCNH3, CYP2A6, PTOV1, SVIP, ANXA11, USP22, ANTKMT, PAFAH1B1, TOMM20, PPA1, CDK5R2, FABP3, TCF4, RAB3A, MYL6B, PNN, SNU13, DOCK4, SLC8A1, PPP4R3B, ASNS, SRRM2, SNRPD3, ATP6V0B

Column: media-4.xlsx-AD_disease-Supplemental_File_3_Gene_Expression_Analysis_in_Disease_versus_Control
Caption: DEGs in AD and only 9 DEGs were identified in PART compared to controls (**Add. File 3**)  Gene Expression Analysis in Disease versus ControlDifferentially expressed genes were defined as a log2 fold change >0.2 and false discovery rate-corrected p value of <0.05
Genes (20): LMO4, RNF181, RAB3A, SYN3, BARX2, SERINC1, RTN3, PPP2CA, GOT1, PDPK1, CTNNB1, CCDC24, ATP2B1, HOPX, CXCR4, PJA2, OPTN, NUCB1, PXN, RAB7A

Column: media-4.xlsx-PART_disease-Supplemental_File_3_Gene_Expression_Analysis_in_Disease_versus_Control
Genes (9): PPP2CA, JOSD2, LMO4, RAB7A, GOT1, PXN, CTNNB1, PDPK1, SYN3

Column: media-3.xlsx-AD_FC-Supplemental_File_2_Gene_Expression_Analysis_in_Tau-Positive_versus_Tau-Negative_Neurons_in_AD_and_PART
Caption: were differentially expressed in tau-positive neurons, with 26 genes upregulated and 46 genes downregulated (**Add. File 2**)  Gene Expression Analysis in Tau Positive versus Tau Negative Neurons in AD and PARTDifferentially expressed genes were defined as a log2 fold change >0.2 and false discovery rate-corrected p value of <0.05
Genes (39): EPC1, PGAM4, PTMA, CCDC88B, YWHAG, VAMP2, MEGF8, RPRD1B, G3BP2, FTH1, KRT28, ATF4, IFITM2, RAB6A, YWHAZ, TOMM20, NNAT, SNU13, PEBP1, FKBP1A, NPIPA1, TSPYL1, SPTAN1, SYT11, ATP6V1G2, ASPNAT, ATP2B1, STMN1, CALM3, RPL34, PAFAH1B1, PRNP, SYT1, YWHAH, DNAJA4, APOBEC3A_B, ETV3, GOLGA8A, FIZ1

Column: media-3.xlsx-PART_FC-Supplemental_File_2_Gene_Expression_Analysis_in_Tau-Positive_versus_Tau-Negative_Neurons_in_AD_and_PART
Genes (72): APP, FXYD6, POMZP3, APLP2, TTYH3, YWHAQ, BASP1, CHGA, FTH1, APOBEC3A_B, GALR3, ST3GAL2, MTCH1, PGRMC2, PLD3, RPS16, CKB, IL4I1, RPRD1B, SPIN2B, PNN, VSNL1, MFSD6L, BSG, JOSD2, UCHL1, ACSF2, VDAC3, KRTAP10-10, ZNF28, MLF2, TSPYL1, STMN3, CDC50A, TSPAN7, CYP2A6, COL5A2, GRIA2, CALM1, NRGN, SRSF5, SPTAN1, TRAF3IP3, PPP2CB, CLTC, ATP6V1E1, TXN2, MAP1B, PNMA2, HMGCLL1, TMX3, PNO1, BTC, PDE7A, TTC33, BMERB1, MAPKBP1, DUX4, PRELID3B, PKD1, NCKAP1, C1QL3, ATP2B1, NBPF15, DUX5, PEA15, SCAMP5, PTBP1, TOMM5, SARDH, CLSTN1, BTBD6
